Source: Rummagene, which extracts columns of genes from supplementary tables. Genes are given as human symbols even where the study used another organism, and not in the table's order.

Genes (7): ANLN, EXO1, GAPDH, PCLAF, RRM2, TOP2A, UBE2T
Column: 3794021.f1.docx-1-Gene
Caption: Supplementary Table 1: A total of 172 differentially expressed genes (DEGs) were detected from the three data sets, including 49 upregulated and 123 downregulated genes in NSCLC tissues compared to normal tissues. Supplementary Table 2: Sequence of primers for quantitative reverse transcription-polymerase chain reaction. Supplementary Table 3: Antibodies for western blot analysis  Click here for additional data file

Genes (5): ANLN, EXO1, RRM2, TOP2A, UBE2T
Column: 3794021.f1.docx-2-Antibody

Paper: PMC9015852
